Source: Rummagene, which extracts columns of genes from supplementary tables. Genes are given as human symbols even where the study used another organism, and not in the table's order.

Genes (13): ATP5F1E, CYP27A1, FGD6, GAN, LDHD, PET100, PRPF31, PTAR1, RPL28, RPL36, SEPTIN4, SLC25A34, SLC4A8
Column: 12967_2024_6038_MOESM2_ESM.xlsx-Supplementary_table_1-Unnamed_3; 12967_2024_6038_MOESM2_ESM.xlsx-Supplementary_table_2-Unnamed_3; 12967_2024_6038_MOESM2_ESM.xlsx-Supplementary_table_3-Supplementary_table_3_mr_presso_of_MR; 12967_2024_6038_MOESM2_ESM.xlsx-Supplementary_table_4-Supplementary_table_4_steiger_of_MR

Genes (83): AGO3, AHR, ALDH1L2, ARL13A, ARL6IP4, ATP5F1E, BCL7C, BRCA2, CCDC12, CCDC88A, CHRM5, COA8, CYP27A1, DMXL2, EBLN2, EDF1, ESR1, FASN, FGD6, FKBP2, FOXN2, GAN, GASK1B, GPM6B, HAVCR1, HELB, HSPB1, IFI27, IRAK3, LDHD, MCC, MDM4, MLANA, MRM3, MRPL27, MRPL41, MRPS17, MS4A4E, MTFP1, MYOF, NAALAD2, NDUFA3, NDUFAF2, NFAT5, NLRX1, NOP53, NUP210L, OCIAD2, OSMR, PET100, PFKFB2, POLR2J, POLR2L, PRKN, PRPF31, PTAR1, RAB23, RAMP1, RPL28, RPL36, RPS11, SEPTIN4, SHTN1, SLC16A7, SLC25A18, SLC25A34, SLC25A41, SLC35E4, SLC4A8, SMG1, SURF2, TCEAL3, TENM1, TFEC, TOMM7, UGGT2, VCAN, ZBED6, ZBTB37, ZC3H12C, ZNF573, ZNF81, ZNF830
Column: 12967_2024_6038_MOESM2_ESM.xlsx-Supplementary_table_8-Unnamed_2

Paper: PMC11706200
